Source: Rummagene, which extracts columns of genes from supplementary tables. Genes are given as human symbols even where the study used another organism, and not in the table's order.

Genes (67): THBD ZBTB43 DUSP5 SOCS1 SPINK1 SLC5A3 ALDH1L2 KLHL24 HKDC1 RGS4 AQP3 RSPO3 CD55 PNLIPRP3 KRT33A PTGR1 CLDN19 CDKN1C DNAJC3 HES1 PRF1 EGR1 FA2H RBMX ZNF83 TNFAIP6 MSC ADRB1 EIF4G3 NUCB2 AKR1C3 MFAP2 ZFP36 SPRY2 UPP1 JUN KLHL20 DHRS9 CMTM4 SYNE1 ZNF207 AKR1C2 AKR1C1 ADAMTS5 ALCAM RMND5A ST8SIA4 ATP6V0D2 PTX3 GK ADAMTS6 LAMB3 FBN2 NR4A1 KLF6 DDIT4 IL11 CALB1 HMOX1 CCNA1 ULK1 CDKN1A TCP11L2 NRP2 ALG5 AGTR1 SLC20A1
Column: pone.0021834.s009.xls-Tabelle1-Table_S5_Genes_preferentially_upregulated_in_prostate_cancer_PC-3_cells_or_in_glioblastoma_U87_cells_24_h_after_non-lethal_5-ALA-based_PDT
Caption: (TNFAIP6), dehydrogenase/reductase (SDR family) member 9 (DHRS9), cyclin-dependent kinase inhibitor 1A (Kip2) in U87) (**Table S5**)  Genes preferentially upregulated in prostate cancer PC-3 cells or in glioblastoma U87 cells 24 h after non-lethal 5-ALA-based PDT. (XLS)  Click here for additional data file

Genes (33): HSPA6 CTH HSPA5 CXCL2 DUSP1 NFKBIZ BEX2 CXCL8 SQSTM1 AKR1C1 CD55 SESN2 MXD1 GADD45A JMY ZFAND2A HERPUD1 STC2 IL6 RND3 MYC SGK1 GDF15 TRIB3 SLC3A2 DDIT3 LARP1B PPP1R15A CHAC1 HSPA1B ATF3 CXCL3 DNAJB9
Column: pone.0021834.s007.xls-Tabelle1-Table_S3_Genes_upregulated_in_both_glioblastoma_U87_and_U373_cells_24_h_after_non-lethal_5-ALA-based_PDT
Caption: tumors of various tissues of origin (e.g., ∼30–60% 24 h after PDT; Table S2, **Table S3**)  Genes upregulated in both glioblastoma U87 and U373 cells 24 h after non-lethal 5-ALA-based PDT. (XLS)  Click here for additional data file

Genes (83): DNAJB1 CXCL2 CREB5 IRS2 CTH BAG3 GADD45B ATF3 GDF15 PPP1R15A SLC3A2 OSGIN1 IL6 ZNF207 HSPA1B PMAIP1 KLHL24 DDIT4 ADAMTS5 FGF2 RNF103 HKDC1 STC2 GFPT1 KLF6 OTUD1 TRIB3 DUSP5 TDP2 DNAJB4 ZFAND2A HSPA6 MXD1 NFIL3 JMY ARC AKR1C1 DEDD2 LARP1B KDM7A GABARAPL1 CRYAB GCLC CCN1 CCN2 FOXC1 TARS1 HERPUD1 SESN2 TMOD1 FBXO32 RHOB CLK1 NGF RND3 DNAJB9 H3C4 SLC7A11 JUN BEX2 FOS GADD45A HOXB9 CXCL8 HSPD1 ADAMTS1 ATP6V0D2 SGK1 INHBA CXCL3 DUSP1 IL1A CHAC1 HSPA5 OGA SAT1 DUSP10 BAMBI BCL6 DDIT3 HES1 ARID5B SQSTM1
Column: pone.0021834.s006.xls-Tabelle1-Table_S2_Genes_upregulated_in_both_prostate_cancer_PC-3_and_glioblastoma_U87_cells_4_h_and_24_h_after_non-lethal_5-ALA-based_PDT
Caption: derived from tumors of various tissues of origin (e.g., ∼30–60% 24 h after PDT; **Table S2**)  Genes upregulated in both prostate cancer PC-3 and glioblastoma U87 cells 4 h and 24 h after non-lethal 5-ALA-based PDT. (XLS)  Click here for additional data file

Genes (140): RBAK TXNDC9 SPTBN1 ARC CLDN19 GLDN ATF3 IFIH1 LOX HBP1 FAM110B CDKN1C ANKRD2 ZNF780A SLC20A1 SYNC LRP12 HSPD1 SRPK2 TMF1 HECTD1 HERC4 SRC STK3 HMGA2 TMEM47 CDCP1 STC1 AHI1 MRPL47 HMBOX1 RRBP1 CCN2 RGS12 TAF2 TLCD4 RPS27L GMCL1 HERPUD2 SIX4 MAN1A1 FZD7 MET MKLN1 CDC42SE2 TPBG CHN2 RHEB HIPK3 TGFBR1 EGR1 H4C7 GPATCH2 CCR9 DBR1 CALD1 PRKRIP1 PI4K2A SLC34A1 MAGEH1 CRYAB TTBK2 ZMYM6 TWF1 JUN ESCO1 CDK6 ABHD2 ADGRF4 TP53INP1 IL1A ZBTB1 CCDC88A DHRS9 NR4A1 IKBIP CHM PAPOLB STAB1 KRTAP7-1 ARHGEF2 PARP11 RAB2A MERTK GADD45B KIF21A SMG1 BOD1L1 TIRAP SHISA4 MINDY2 MACO1 ATP6V0D2 FMO2 IL15 RALGPS2 L1CAM LCA5 PIP5K1B MIER3 CCPG1 FAM76B CDH1 FLCN STAM2 STYK1 ZFR CCL26 COG3 FOXO3 H3C4 RAC1 ATXN1 ATOH8 LY96 PPP1R21 ECT2 PAG1 CYP3A4 ENTPD4 PIK3C2A IL6ST H2AC8 ZNF639 SQSTM1 MED7 SLC30A6 HSPA6 ZNF24 DCTN4 CHD2 RBMX ITGB1 RC3H2 APOL6 FOS SNAP23 CCN1 MIA2 TAT
Column: pone.0021834.s010.xls-Tabelle1-Table_S6_Genes_preferentially_upregulated_4_h_and_24_h_after_non-lethal_5-ALA-_versus_photofrin-based_PDT_in_PC-3_cells
Caption: exhibited a ≥4-fold higher transcriptional activation in comparison to that observed after photofrin-mediated PDT (**Table S6**)  Genes preferentially upregulated 4 h and 24 h after non-lethal 5-ALA- versus photofrin-based PDT in PC-3 cells. (XLS)  Click here for additional data file

Paper: PMC3128096
